Source: Rummagene, which extracts columns of genes from supplementary tables. Genes are given as human symbols even where the study used another organism, and not in the table's order.

Genes (582): ABCA1, ABCA13, ABCC3, ABCD2, ABCG1, ABCG2, ABHD12B, ABI3BP, ACP4, ACSL6, ACSS1, ACTL8, ADAM12, ADAM8, ADAMTS2, ADAMTSL2, ADARB2, ADM2, AHRR, AKAP12, ALDH1A2, ALOX5AP, ALPL, AMIGO2, ANGPTL2, ANGPTL4, ANK1, ANKRD55, ANO2, ANOS1, AOC1, AOC3, APCDD1, AQP3, AREG, ARHGAP22, ARID5B, ARRDC4, ARTN, ATF3, ATG9B, ATP6V1B1, ATP8A2, AVPI1, AXIN2, B3GNT3, B4GALNT2, BAMBI, BARX2, BCAR1, BCAS1, BCAT1, BCO1, BDKRB2, BIRC3, BMF, BMP2, BMP4, BMP7, BNC1, BOC, BPIFB1, BTBD19, C10orf67, C11orf86, C1R, C4B, C4BPB, C6orf141, CA11, CABLES1, CACNA1C, CACNG8, CAMK1G, CAPN11, CASS4, CASZ1, CATIP, CCBE1, CCDC68, CCDC80, CCDC81, CCDC85B, CCK, CCNI2, CD14, CD207, CD22, CD24, CD36, CD44, CD55, CDH18, CDH5, CDV3, CERKL, CFHR1, CGN, CHAC1, CHD5, CHRD, CIB2, CLCA2, CLDN1, CLDN16, CLDN19, CLDN8, CLEC4F, CLIC3, CLIC5, CLPS, CLPSL1, CLPSL2, CLUL1, CMKLR2, CNTN2, COBLL1, COL13A1, COL14A1, COL2A1, COL3A1, COL5A1, COL5A2, COL5A3, COMTD1, COXFA4L3, CPE, CPNE7, CRABP2, CREB5, CREG2, CRIP3, CRISP3, CRYAB, CSDC2, CSF2RB, CSGALNACT1, CST5, CTRB1, CTRB2, CTSW, CXCL14, CXCL2, CXCL3, CXCL8, CYP1A2, CYP1B1, CYP26A1, CYP27B1, CYP4B1, CYP51A1, DACH1, DAPL1, DBP, DCLK1, DDIT4, DEPTOR, DGKG, DHH, DHRS9, DIO2, DLK2, DLL4, DNHD1, DPP4, DUSP4, DUSP5, DUSP6, DYDC2, EDAR, EDN2, EID3, ELANE, ELN, EN1, ENHO, ENTPD3, ENTPD8, EPGN, EPSTI1, EREG, ESPNL, ESRRB, ETV1, ETV4, ETV5, EVA1C, EXTL1, EYA4, F5, FAM107B, FAM151A, FAM178B, FAM78A, FDPS, FGD3, FGF18, FGFBP1, FGFR2, FGR, FILIP1L, FNDC5, FOLR1, FOSL1, FOXA2, FOXC2, FOXN1, FRAS1, FRY, GAB3, GABARAPL1, GABRP, GAL, GALNT5, GARIN1B, GDA, GDF15, GDF5, GEM, GFOD1, GFRA1, GGT6, GGTLC2, GJA5, GLI2, GLT8D2, GPM6A, GPNMB, GPR162, GPR176, GPRC5D, GRAMD1B, GRAMD2B, GRHL3, GSDMC, HBEGF, HEG1, HK2, HLA-DRA, HLA-DRB1, HMCN1, HMGCS1, HOGA1, HS3ST6, HSH2D, HSPB3, HYAL4, IFI6, IFITM10, IGF2, IGFBP5, IGFN1, IGSF11, IL12RB2, IL17RE, IL1B, IL1R2, IL6, ILDR2, INSL3, INSL4, IP6K3, IQGAP2, IQSEC3, IRS2, ITGA4, ITPRIP, IVNS1ABP, KANK4, KCNB1, KCNE1, KCNH3, KCNJ10, KCNK15, KCNK3, KCNQ5, KCNT1, KITLG, KLF2, KLF6, KLF9, KLHDC7A, KLHL30, KLK13, KLK4, KRT13, KRT15, KRT17, KRT23, KRT4, KRT5, KRT6A, KRT81, KRT86, KRTAP2-3, KRTAP3-1, KSR1, LACTBL1, LAMA2, LAMB4, LBH, LCE1E, LDLRAD1, LFNG, LGALS9, LGALS9B, LGALS9C, LGR6, LIF, LIMCH1, LIPH, LMO1, LOC102724197, LOX, LPAR1, LRFN2, LRP2, LYPD1, LYPD2, MAFF, MAG, MAL2, MAMDC2, MAP3K8, MFAP2, MFAP4, MFSD2A, MGST1, MILR1, MMEL1, MMP1, MMP14, MOCOS, MPIG6B, MPP1, MSMO1, MT1X, MUC15, MUC19, MYC, MYL3, MYLK3, MYO7A, MYOZ1, MYPN, NATD1, NAV2, NAV3, NCMAP, NDRG1, NEURL3, NFE2L3, NGB, NHLH2, NHLRC4, NKAIN4, NNMT, NOG, NOTUM, NPAS2, NR1H3, NR1I3, NR4A2, NR4A3, NRCAM, NTNG2, NUPR1, ODAM, OLFML1, OLFML2B, OLFML3, OLR1, OXTR, P2RX5, PADI4, PAMR1, PAX5, PCDHB10, PCDHB5, PCDHB7, PCDHB9, PCED1B, PCOLCE2, PCSK6, PCSK9, PDE1C, PDE4B, PDE4D, PDE6B, PDE7B, PDK4, PDZK1, PECAM1, PEX39, PHEX, PHLDA1, PHOSPHO1, PHYHIP, PIK3IP1, PIWIL2, PKDCC, PKNOX2, PLA2G10, PLAUR, PLB1, PLEKHS1, PLIN2, PMEL, PNMA3, PPP1R1A, PRPH, PRR15, PRR5L, PRSS27, PRSS35, PSAPL1, PSCA, PSG4, PSG5, PSG8, PSG9, PTGES, PTGS1, PTGS2, PTH1R, PTPN14, PTPRR, PYGM, RAET1E, RASD1, RASGRF2, RASGRP3, RASSF2, RBP1, RFLNA, RFX8, RGCC, RHEBL1, RHOV, RND2, RNF144B, RNF182, ROBO2, ROPN1, RPH3AL, RPS6KL1, RRS1, RTBDN, RTN4RL2, RTP4, RTP5, RUFY4, S100P, S1PR1, SAA1, SACK1A, SAMD11, SCARA3, SCN2A, SCUBE3, SELENOP, SELL, SEMA3C, SERPINA1, SERPINA5, SERPINB8, SERPINE1, SERPINF1, SFN, SH2D1B, SIK1, SLC16A14, SLC16A6, SLC22A14, SLC25A48, SLC26A9, SLC2A14, SLC35G2, SLC37A2, SLC39A10, SLC47A2, SLC4A9, SLC5A10, SLC7A11, SLC7A7, SLC8A2, SLC9A4, SLCO4A1, SLIT3, SLITRK6, SMCO2, SMOC1, SMOC2, SMOX, SOST, SPARC, SPINK2, SPINK4, SPMAP2, SPNS2, SPNS3, SPOCD1, SPRY2, SPRY4, SRGN, SRPX2, STC1, STON1, STON2, SULT1A2, SULT1E1, SULT2B1, SYBU, SYDE2, SYNC, TAS1R3, TCF7L1, TCHHL1, TDRD10, TENM4, TFRC, TGM2, THSD4, TLL1, TM4SF1, TMEFF1, TMEM156, TMEM171, TMEM176B, TMEM178A, TMEM229B, TMEM239, TMEM40, TMEM52B, TMEM98, TMPRSS2, TMPRSS6, TMSB15A, TNC, TNFRSF10A, TNFSF10, TNNC1, TNS1, TNS3, TNS4, TOM1L2, TOX2, TP53INP2, TPD52L1, TRAF3IP3, TRIL, TSPAN11, TTC6, TUBA4B, TXNIP, UCN2, UPK3B, VAV3, VIT, VTN, VWF, WFDC5, WNK4, WNT10A, WNT16, WNT4, WNT5A, WNT5B, WNT6, WNT7B, XDH, YBX2, ZBED2, ZC3H12D, ZCCHC12, ZG16, ZNF114, ZNF365, ZNF503, ZNF703, ZNF853, ZNRF3
Column: pone.0291531.s003.xlsx-S1_Table-S1_Table_The_587_genes_with_a_significant_variation_following_Tan_treatment_in_TE-1_cells

Genes (581): ABCA1, ABCA13, ABCC3, ABCD2, ABCG1, ABCG2, ABHD12B, ABI3BP, ACP4, ACSL6, ACSS1, ACTL8, ADAM12, ADAM8, ADAMTS2, ADAMTSL2, ADARB2, ADM2, AHRR, AKAP12, ALDH1A2, ALOX5AP, ALPL, AMIGO2, ANGPTL2, ANGPTL4, ANK1, ANKRD55, ANO2, ANOS1, AOC1, AOC3, APCDD1, AQP3, AREG, ARHGAP22, ARID5B, ARRDC4, ARTN, ATF3, ATG9B, ATP6V1B1, ATP8A2, AVPI1, AXIN2, B3GNT3, B4GALNT2, BAMBI, BARX2, BCAR1, BCAS1, BCAT1, BCO1, BDKRB2, BIRC3, BMF, BMP2, BMP4, BMP7, BNC1, BOC, BPIFB1, BTBD19, C10orf67, C11orf86, C1R, C4B, C4BPB, C6orf141, CA11, CABLES1, CACNA1C, CACNG8, CAMK1G, CAPN11, CASS4, CASZ1, CATIP, CCBE1, CCDC68, CCDC80, CCDC81, CCDC85B, CCK, CCNI2, CD14, CD207, CD22, CD24, CD36, CD44, CD55, CDH18, CDH5, CDV3, CERKL, CFHR1, CGN, CHAC1, CHD5, CHRD, CIB2, CLCA2, CLDN1, CLDN16, CLDN19, CLDN8, CLEC4F, CLIC3, CLIC5, CLPS, CLPSL1, CLPSL2, CLUL1, CMKLR2, CNTN2, COBLL1, COL13A1, COL14A1, COL2A1, COL3A1, COL5A1, COL5A2, COL5A3, COMTD1, COXFA4L3, CPE, CPNE7, CRABP2, CREB5, CREG2, CRIP3, CRISP3, CRYAB, CSDC2, CSF2RB, CSGALNACT1, CST5, CTRB1, CTRB2, CTSW, CXCL14, CXCL2, CXCL3, CXCL8, CYP1A2, CYP1B1, CYP26A1, CYP27B1, CYP4B1, CYP51A1, DACH1, DAPL1, DBP, DCLK1, DDIT4, DEPTOR, DGKG, DHH, DHRS9, DIO2, DLK2, DLL4, DNHD1, DPP4, DUSP4, DUSP5, DUSP6, DYDC2, EDAR, EDN2, EID3, ELANE, ELN, EN1, ENHO, ENTPD3, ENTPD8, EPGN, EPSTI1, EREG, ESPNL, ESRRB, ETV1, ETV4, ETV5, EVA1C, EXTL1, EYA4, F5, FAM107B, FAM151A, FAM178B, FAM78A, FDPS, FGD3, FGF18, FGFBP1, FGFR2, FGR, FILIP1L, FNDC5, FOLR1, FOSL1, FOXA2, FOXC2, FOXN1, FRAS1, FRY, GAB3, GABARAPL1, GABRP, GAL, GALNT5, GARIN1B, GDA, GDF15, GDF5, GEM, GFOD1, GFRA1, GGT6, GGTLC2, GJA5, GLI2, GLT8D2, GPM6A, GPNMB, GPR162, GPR176, GPRC5D, GRAMD1B, GRAMD2B, GRHL3, GSDMC, HBEGF, HEG1, HK2, HLA-DRA, HLA-DRB1, HMCN1, HMGCS1, HOGA1, HS3ST6, HSH2D, HSPB3, HYAL4, IFI6, IFITM10, IGF2, IGFBP5, IGFN1, IGSF11, IL12RB2, IL17RE, IL1B, IL1R2, IL6, ILDR2, INSL3, INSL4, IP6K3, IQGAP2, IQSEC3, IRS2, ITGA4, ITPRIP, IVNS1ABP, KANK4, KCNB1, KCNE1, KCNH3, KCNJ10, KCNK15, KCNK3, KCNQ5, KCNT1, KITLG, KLF2, KLF6, KLF9, KLHDC7A, KLHL30, KLK13, KLK4, KRT13, KRT15, KRT17, KRT23, KRT4, KRT5, KRT6A, KRT81, KRT86, KRTAP2-3, KRTAP3-1, KSR1, LACTBL1, LAMA2, LAMB4, LBH, LCE1E, LDLRAD1, LFNG, LGALS9, LGALS9B, LGALS9C, LGR6, LIF, LIMCH1, LIPH, LMO1, LOC102724560, LOX, LPAR1, LRFN2, LRP2, LYPD1, LYPD2, MAFF, MAG, MAMDC2, MAP3K8, MFAP2, MFAP4, MFSD2A, MGST1, MILR1, MMEL1, MMP1, MMP14, MOCOS, MPIG6B, MPP1, MSMO1, MT1X, MUC15, MUC19, MYC, MYL3, MYLK3, MYO7A, MYOZ1, MYPN, NATD1, NAV2, NAV3, NCMAP, NDRG1, NEURL3, NFE2L3, NGB, NHLH2, NHLRC4, NKAIN4, NNMT, NOG, NOTUM, NPAS2, NR1H3, NR1I3, NR4A2, NR4A3, NRCAM, NTNG2, NUPR1, ODAM, OLFML1, OLFML2B, OLFML3, OLR1, OXTR, P2RX5, PADI4, PAMR1, PAX5, PCDHB10, PCDHB5, PCDHB7, PCDHB9, PCED1B, PCOLCE2, PCSK6, PCSK9, PDE1C, PDE4B, PDE4D, PDE6B, PDE7B, PDK4, PDZK1, PECAM1, PEX39, PHEX, PHLDA1, PHOSPHO1, PHYHIP, PIK3IP1, PIWIL2, PKDCC, PKNOX2, PLA2G10, PLAUR, PLB1, PLEKHS1, PLIN2, PMEL, PNMA3, PPP1R1A, PRPH, PRR15, PRR5L, PRSS27, PRSS35, PSAPL1, PSCA, PSG4, PSG5, PSG8, PSG9, PTGES, PTGS1, PTGS2, PTH1R, PTPN14, PTPRR, PYGM, RAET1E, RASD1, RASGRF2, RASGRP3, RASSF2, RBP1, RFX8, RGCC, RHEBL1, RHOV, RND2, RNF144B, RNF182, ROBO2, ROPN1, RPH3AL, RPS6KL1, RRS1, RTBDN, RTN4RL2, RTP4, RTP5, RUFY4, S100P, S1PR1, SAA1, SACK1A, SAMD11, SCARA3, SCN2A, SCUBE3, SELENOP, SELL, SEMA3C, SERPINA1, SERPINA5, SERPINB8, SERPINE1, SERPINF1, SFN, SH2D1B, SIK1, SLC16A14, SLC16A6, SLC22A14, SLC25A48, SLC26A9, SLC2A14, SLC35G2, SLC37A2, SLC39A10, SLC47A2, SLC4A9, SLC5A10, SLC7A11, SLC7A7, SLC8A2, SLC9A4, SLCO4A1, SLIT3, SLITRK6, SMCO2, SMIM47, SMOC1, SMOC2, SMOX, SOST, SPARC, SPINK2, SPINK4, SPMAP2, SPNS2, SPNS3, SPOCD1, SPRY2, SPRY4, SRGN, SRPX2, STC1, STON1, STON2, SULT1A2, SULT1E1, SULT2B1, SYBU, SYDE2, SYNC, TAS1R3, TCF7L1, TCHHL1, TDRD10, TENM4, TFRC, TGM2, THSD4, TLL1, TM4SF1, TMEFF1, TMEM156, TMEM171, TMEM176B, TMEM178A, TMEM229B, TMEM239, TMEM40, TMEM52B, TMEM98, TMPRSS2, TMPRSS6, TMSB15A, TNC, TNFRSF10A, TNFSF10, TNNC1, TNS1, TNS3, TNS4, TOM1L2, TOX2, TP53INP2, TPD52L1, TRAF3IP3, TRIL, TSPAN11, TTC6, TUBA4B, TXNIP, UCN2, UPK3B, VAV3, VIT, VTN, VWF, WFDC5, WNK4, WNT10A, WNT16, WNT4, WNT5A, WNT5B, WNT6, WNT7B, XDH, YBX2, ZBED2, ZC3H12D, ZCCHC12, ZG16, ZNF114, ZNF365, ZNF503, ZNF703, ZNF853, ZNRF3
Column: pone.0291531.s003.xlsx-S1_Table-Unnamed_2

Genes (1634): ADNP, ADNP2, AEBP2, AFF1, AFF2, AFF3, AFF4, AHCTF1, AHR, AHRR, AIRE, AKNA, ALX1, ALX3, ALX4, ANHX, ANKRD30A, AR, ARGFX, ARID1A, ARID1B, ARID2, ARID3A, ARID3B, ARID3C, ARID4A, ARID4B, ARID5A, ARID5B, ARNT, ARNT2, ARX, ASCL1, ASCL2, ASCL3, ASCL4, ASCL5, ATF1, ATF2, ATF3, ATF4, ATF5, ATF6, ATF6B, ATF7, ATMIN, ATOH1, ATOH7, ATOH8, BACH1, BACH2, BARHL1, BARHL2, BARX1, BARX2, BATF, BATF2, BATF3, BAZ2A, BAZ2B, BBX, BCL11A, BCL11B, BCL6, BCL6B, BCLAF1, BHLHA15, BHLHA9, BHLHE22, BHLHE23, BHLHE40, BHLHE41, BLZF1, BMAL1, BMAL2, BNC1, BNC2, BORCS8-MEF2B, BSX, CAMTA1, CAMTA2, CAPN15, CARF, CARHSP1, CASZ1, CBFB, CC2D1A, CCDC169-SOHLH2, CCDC88A, CDC5L, CDIP1, CDX1, CDX2, CDX4, CEBPA, CEBPB, CEBPD, CEBPE, CEBPG, CEBPZ, CENPA, CENPS, CENPT, CENPX, CIC, CIZ1, CLOCK, CNBP, CPEB1, CPHXL, CREB1, CREB3, CREB3L1, CREB3L2, CREB3L3, CREB3L4, CREB5, CREBL2, CREBRF, CREBZF, CREM, CRX, CSDC2, CSDE1, CSRNP1, CSRNP2, CSRNP3, CTCF, CTCFL, CUX1, CUX2, DACH1, DACH2, DBP, DBX1, DBX2, DDIT3, DEAF1, DLX1, DLX2, DLX3, DLX4, DLX5, DLX6, DMBX1, DMRT1, DMRT2, DMRT3, DMRTA1, DMRTA2, DMRTB1, DMRTC1, DMRTC1B, DMRTC2, DMTF1, DNAJC1, DNAJC2, DPRX, DRGX, DUX4, DUXA, DUXB, E2F1, E2F2, E2F3, E2F4, E2F5, E2F6, E2F7, E2F8, E4F1, EBF1, EBF2, EBF3, EBF4, EGR1, EGR2, EGR3, EGR4, EHF, ELF1, ELF2, ELF3, ELF4, ELF5, ELK1, ELK3, ELK4, EMX1, EMX2, EN1, EN2, EOMES, EPAS1, ERF, ERG, ESR1, ESR2, ESRRA, ESRRB, ESRRG, ESX1, ETS1, ETS2, ETV1, ETV2, ETV3, ETV3L, ETV4, ETV5, ETV6, ETV7, EVX1, EVX2, FAM170A, FERD3L, FEV, FEZF1, FEZF2, FIGLA, FIZ1, FLI1, FOS, FOSB, FOSL1, FOSL2, FOXA1, FOXA2, FOXA3, FOXB1, FOXB2, FOXC1, FOXC2, FOXD1, FOXD2, FOXD3, FOXD4, FOXD4L1, FOXD4L3, FOXD4L4, FOXD4L5, FOXD4L6, FOXE1, FOXE3, FOXF1, FOXF2, FOXG1, FOXH1, FOXI1, FOXI2, FOXI3, FOXJ1, FOXJ2, FOXJ3, FOXK1, FOXK2, FOXL1, FOXL2, FOXM1, FOXN1, FOXN2, FOXN3, FOXN4, FOXO1, FOXO3, FOXO4, FOXO6, FOXP1, FOXP2, FOXP3, FOXP4, FOXQ1, FOXR1, FOXR2, FOXS1, GABPA, GABPB1, GABPB2, GATA1, GATA2, GATA3, GATA4, GATA5, GATA6, GATAD1, GATAD2A, GATAD2B, GBX1, GBX2, GCFC2, GCM1, GCM2, GFI1, GFI1B, GLI1, GLI2, GLI3, GLI4, GLIS1, GLIS2, GLIS3, GLMP, GMEB1, GMEB2, GON4L, GPBP1, GPBP1L1, GRHL1, GRHL2, GRHL3, GSC, GSC2, GSX1, GSX2, GTF2I, GTF2IRD1, GTF2IRD2, GTF2IRD2B, GTF3A, GZF1, HAND1, HAND2, HBP1, HDX, HELT, HES1, HES2, HES3, HES4, HES5, HES6, HES7, HESX1, HEY1, HEY2, HEYL, HHEX, HIC1, HIC2, HIF1A, HIF3A, HINFP, HIVEP1, HIVEP2, HIVEP3, HLF, HLX, HMBOX1, HMG20A, HMG20B, HMGA1, HMGA2, HMGB1, HMGB2, HMGB3, HMGB4, HMGXB3, HMGXB4, HMX1, HMX2, HMX3, HNF1A, HNF1B, HNF4A, HNF4G, HOMEZ, HOPX, HOXA1, HOXA10, HOXA11, HOXA13, HOXA2, HOXA3, HOXA4, HOXA5, HOXA6, HOXA7, HOXA9, HOXB1, HOXB13, HOXB2, HOXB3, HOXB4, HOXB5, HOXB6, HOXB7, HOXB8, HOXB9, HOXC10, HOXC11, HOXC12, HOXC13, HOXC4, HOXC5, HOXC6, HOXC8, HOXC9, HOXD1, HOXD10, HOXD11, HOXD12, HOXD13, HOXD3, HOXD4, HOXD8, HOXD9, HSF1, HSF2, HSF4, HSF5, HSFX1, HSFX2, HSFX3, HSFX4, HSFY1, HSFY2, ID1, ID2, ID3, ID4, IKZF1, IKZF2, IKZF3, IKZF4, IKZF5, INSM1, INSM2, IRF1, IRF2, IRF3, IRF4, IRF5, IRF6, IRF7, IRF8, IRF9, IRX1, IRX2, IRX3, IRX4, IRX5, IRX6, ISL1, ISL2, ISX, JARID2, JAZF1, JDP2, JUN, JUNB, JUND, KHSRP, KIAA1549, KLF1, KLF10, KLF11, KLF12, KLF13, KLF14, KLF15, KLF16, KLF17, KLF18, KLF2, KLF3, KLF4, KLF5, KLF6, KLF7, KLF8, KLF9, KMT2C, KRABD5, L3MBTL1, L3MBTL3, L3MBTL4, LBX1, LBX2, LCOR, LCORL, LEF1, LEUTX, LHX1, LHX2, LHX3, LHX4, LHX5, LHX6, LHX8, LHX9, LIN28A, LIN28B, LITAF, LMX1A, LMX1B, LRRFIP1, LRRFIP2, LTF, LYAR, LYL1, MAEL, MAF, MAF1, MAFA, MAFB, MAFF, MAFG, MAFK, MAX, MAZ, MBD1, MBD2, MBD3, MBD4, MECOM, MECP2, MEF2A, MEF2B, MEF2C, MEF2D, MEIOSIN, MEIS1, MEIS2, MEIS3, MEOX1, MEOX2, MESP1, MESP2, MGA, MIDEAS, MIER1, MIER3, MIS18BP1, MITF, MIXL1, MKX, MLLT10, MLX, MLXIP, MLXIPL, MNT, MNX1, MSC, MSGN1, MSX1, MSX2, MTA1, MTA2, MTA3, MTF1, MXD1, MXD3, MXD4, MXI1, MYB, MYBL1, MYBL2, MYC, MYCL, MYCN, MYEF2, MYF5, MYF6, MYNN, MYOD1, MYOG, MYRF, MYRFL, MYSM1, MYT1, MYT1L, MZF1, NANOG, NANOGNB, NANOGP8, NCOA1, NCOR1, NCOR2, NEUROD1, NEUROD2, NEUROD4, NEUROD6, NEUROG1, NEUROG2, NEUROG3, NFAT5, NFATC1, NFATC2, NFATC3, NFATC4, NFE2, NFE2L1, NFE2L2, NFE2L3, NFIA, NFIB, NFIC, NFIL3, NFIX, NFKB1, NFKB2, NFRKB, NFX1, NFXL1, NFYA, NFYB, NFYC, NHLH1, NHLH2, NKRF, NKX1-1, NKX1-2, NKX2-1, NKX2-2, NKX2-3, NKX2-4, NKX2-5, NKX2-6, NKX2-8, NKX3-1, NKX3-2, NKX6-1, NKX6-2, NKX6-3, NME2, NOBOX, NOTO, NPAS1, NPAS2, NPAS3, NPAS4, NR0B1, NR0B2, NR1D1, NR1D2, NR1H2, NR1H3, NR1H4, NR1I2, NR1I3, NR2C1, NR2C2, NR2E1, NR2E3, NR2F1, NR2F2, NR2F6, NR3C1, NR3C2, NR4A1, NR4A2, NR4A3, NR5A1, NR5A2, NR6A1, NRF1, NRL, NSD2, OLIG1, OLIG2, OLIG3, ONECUT1, ONECUT2, ONECUT3, OSR1, OSR2, OTP, OTX1, OTX2, OVOL1, OVOL2, OVOL3, PARP12, PATZ1, PAX1, PAX2, PAX3, PAX4, PAX5, PAX6, PAX7, PAX8, PAX9, PAXBP1, PBRM1, PBX1, PBX2, PBX3, PBX4, PDX1, PEG3, PGR, PHB1, PHOX2A, PHOX2B, PHTF1, PIAS1, PIAS2, PIAS3, PIAS4, PITX1, PITX2, PITX3, PKNOX1, PKNOX2, PLAG1, PLAGL1, PLAGL2, PLEK, PLSCR1, PMS1, POU1F1, POU2F1, POU2F2, POU2F3, POU3F1, POU3F2, POU3F3, POU3F4, POU4F1, POU4F2, POU4F3, POU5F1, POU5F1B, POU5F2, POU6F1, POU6F2, PPARA, PPARD, PPARG, PRDM1, PRDM10, PRDM11, PRDM12, PRDM13, PRDM14, PRDM15, PRDM16, PRDM2, PRDM4, PRDM5, PRDM6, PRDM8, PRDM9, PREB, PROP1, PROX1, PROX2, PRRX1, PRRX2, PTF1A, PURA, PURB, PURG, RAG1, RARA, RARB, RARG, RAX, RAX2, RBAK, RBCK1, RBPJ, RBPJL, RCOR1, RCOR2, RCOR3, REL, RELA, RELB, REPIN1, RERE, REST, RFX1, RFX2, RFX3, RFX4, RFX5, RFX6, RFX7, RFX8, RFXANK, RHOXF1, RHOXF2, RHOXF2B, RLF, RORA, RORB, RORC, RREB1, RUNX1, RUNX2, RUNX3, RXRA, RXRB, RXRG, SALL1, SALL2, SALL3, SALL4, SAMD11, SATB1, SATB2, SCRT1, SCRT2, SCX, SEBOX, SETBP1, SETDB1, SETDB2, SFPQ, SHOX, SHOX2, SIM1, SIM2, SIX1, SIX2, SIX3, SIX4, SIX5, SIX6, SLC2A4RG, SMAD1, SMAD2, SMAD3, SMAD4, SMAD5, SMAD6, SMAD7, SMAD9, SMARCA1, SMARCAL1, SMARCC1, SMARCC2, SMARCE1, SNAI1, SNAI2, SNAI3, SNAPC4, SOHLH1, SOHLH2, SON, SOX1, SOX10, SOX11, SOX12, SOX13, SOX14, SOX15, SOX17, SOX18, SOX2, SOX21, SOX3, SOX30, SOX4, SOX5, SOX6, SOX7, SOX8, SOX9, SP1, SP100, SP110, SP140, SP140L, SP2, SP3, SP4, SP5, SP6, SP7, SP8, SP9, SPDEF, SPI1, SPIB, SPIC, SPZ1, SREBF1, SREBF2, SRF, SRY, SSRP1, ST18, STAT1, STAT2, STAT3, STAT4, STAT5A, STAT5B, STAT6, SUB1, TADA2A, TADA2B, TAL1, TAL2, TAX1BP1, TBR1, TBX1, TBX10, TBX15, TBX18, TBX19, TBX2, TBX20, TBX21, TBX22, TBX3, TBX4, TBX5, TBX6, TBXT, TCF12, TCF15, TCF19, TCF21, TCF23, TCF24, TCF25, TCF3, TCF4, TCF7, TCF7L1, TCF7L2, TCFL5, TEAD1, TEAD2, TEAD3, TEAD4, TEF, TERB1, TERF1, TERF2, TET2, TFAM, TFAP2A, TFAP2B, TFAP2C, TFAP2D, TFAP2E, TFAP4, TFB1M, TFCP2, TFCP2L1, TFDP1, TFDP2, TFDP3, TFE3, TFEB, TFEC, TGIF1, TGIF2, TGIF2LX, TGIF2LY, THAP1, THAP10, THAP11, THAP12, THAP2, THAP3, THAP4, THAP5, THAP6, THAP7, THAP8, THAP9, THRA, THRB, THYN1, TLX1, TLX2, TLX3, TMF1, TOX, TOX2, TOX3, TOX4, TP53, TP63, TP73, TPRX1, TRERF1, TRPS1, TSC22D1, TSC22D2, TSC22D3, TSC22D4, TSHZ1, TSHZ2, TSHZ3, TTF1, TUB, TULP1, TULP2, TULP3, TULP4, TWIST1, TWIST2, UBP1, UBTF, UBTFL1, UNCX, USF1, USF2, USF3, VAX1, VAX2, VDR, VENTX, VEZF1, VSX1, VSX2, WDHD1, WIZ, WT1, XBP1, XPA, YBX1, YBX2, YBX3, YEATS4, YY1, YY2, ZBED1, ZBED2, ZBED3, ZBED4, ZBED5, ZBED6, ZBTB1, ZBTB10, ZBTB11, ZBTB12, ZBTB14, ZBTB16, ZBTB17, ZBTB18, ZBTB2, ZBTB20, ZBTB21, ZBTB22, ZBTB24, ZBTB25, ZBTB26, ZBTB3, ZBTB32, ZBTB33, ZBTB34, ZBTB35, ZBTB37, ZBTB38, ZBTB39, ZBTB4, ZBTB40, ZBTB41, ZBTB42, ZBTB43, ZBTB44, ZBTB45, ZBTB46, ZBTB47, ZBTB48, ZBTB49, ZBTB5, ZBTB6, ZBTB7A, ZBTB7B, ZBTB7C, ZBTB8A, ZBTB8B, ZEB1, ZEB2, ZFAT, ZFHX2, ZFHX3, ZFHX4, ZFP1, ZFP14, ZFP2, ZFP28, ZFP3, ZFP30, ZFP36L1, ZFP36L2, ZFP37, ZFP41, ZFP42, ZFP57, ZFP62, ZFP64, ZFP69, ZFP69B, ZFP82, ZFP90, ZFP91, ZFP92, ZFPM1, ZFPM2, ZFTA, ZFX, ZFY, ZGLP1, ZGPAT, ZHX1, ZHX2, ZHX3, ZIC1, ZIC2, ZIC3, ZIC4, ZIC5, ZIK1, ZIM2, ZIM3, ZKSCAN1, ZKSCAN2, ZKSCAN3, ZKSCAN4, ZKSCAN5, ZKSCAN7, ZKSCAN8, ZMIZ1, ZMIZ2, ZNF10, ZNF100, ZNF101, ZNF107, ZNF112, ZNF114, ZNF117, ZNF12, ZNF121, ZNF124, ZNF132, ZNF133, ZNF134, ZNF135, ZNF136, ZNF138, ZNF14, ZNF140, ZNF141, ZNF142, ZNF143, ZNF146, ZNF148, ZNF154, ZNF155, ZNF157, ZNF16, ZNF160, ZNF165, ZNF169, ZNF17, ZNF174, ZNF175, ZNF177, ZNF18, ZNF180, ZNF181, ZNF182, ZNF184, ZNF189, ZNF19, ZNF195, ZNF197, ZNF2, ZNF20, ZNF200, ZNF202, ZNF205, ZNF207, ZNF208, ZNF211, ZNF212, ZNF213, ZNF214, ZNF215, ZNF217, ZNF219, ZNF22, ZNF221, ZNF222, ZNF223, ZNF224, ZNF225, ZNF226, ZNF227, ZNF229, ZNF23, ZNF230, ZNF232, ZNF233, ZNF234, ZNF235, ZNF236, ZNF239, ZNF24, ZNF248, ZNF25, ZNF250, ZNF251, ZNF253, ZNF254, ZNF256, ZNF257, ZNF26, ZNF260, ZNF263, ZNF264, ZNF266, ZNF267, ZNF268, ZNF273, ZNF274, ZNF275, ZNF276, ZNF277, ZNF28, ZNF280A, ZNF280B, ZNF280C, ZNF280D, ZNF281, ZNF282, ZNF283, ZNF284, ZNF285, ZNF286A, ZNF287, ZNF292, ZNF296, ZNF3, ZNF30, ZNF300, ZNF302, ZNF304, ZNF311, ZNF316, ZNF317, ZNF318, ZNF319, ZNF32, ZNF320, ZNF322, ZNF324, ZNF324B, ZNF326, ZNF329, ZNF331, ZNF333, ZNF334, ZNF335, ZNF337, ZNF33A, ZNF33B, ZNF34, ZNF341, ZNF343, ZNF345, ZNF347, ZNF35, ZNF350, ZNF354A, ZNF354B, ZNF354C, ZNF358, ZNF362, ZNF366, ZNF367, ZNF37A, ZNF382, ZNF383, ZNF384, ZNF385A, ZNF385B, ZNF391, ZNF394, ZNF395, ZNF396, ZNF397, ZNF398, ZNF404, ZNF407, ZNF408, ZNF41, ZNF410, ZNF414, ZNF415, ZNF416, ZNF417, ZNF418, ZNF419, ZNF420, ZNF423, ZNF425, ZNF426, ZNF429, ZNF43, ZNF430, ZNF431, ZNF432, ZNF433, ZNF436, ZNF438, ZNF439, ZNF44, ZNF440, ZNF441, ZNF442, ZNF443, ZNF444, ZNF445, ZNF446, ZNF449, ZNF45, ZNF454, ZNF460, ZNF461, ZNF462, ZNF467, ZNF468, ZNF469, ZNF470, ZNF471, ZNF473, ZNF479, ZNF48, ZNF480, ZNF483, ZNF484, ZNF485, ZNF486, ZNF487, ZNF488, ZNF490, ZNF491, ZNF492, ZNF493, ZNF496, ZNF497, ZNF500, ZNF501, ZNF502, ZNF503, ZNF506, ZNF507, ZNF510, ZNF511, ZNF512, ZNF512B, ZNF513, ZNF514, ZNF516, ZNF517, ZNF518A, ZNF518B, ZNF519, ZNF521, ZNF524, ZNF525, ZNF526, ZNF527, ZNF528, ZNF529, ZNF530, ZNF532, ZNF534, ZNF536, ZNF540, ZNF541, ZNF543, ZNF544, ZNF546, ZNF547, ZNF548, ZNF549, ZNF550, ZNF551, ZNF552, ZNF554, ZNF555, ZNF556, ZNF557, ZNF558, ZNF559, ZNF559-ZNF177, ZNF560, ZNF561, ZNF562, ZNF563, ZNF564, ZNF565, ZNF566, ZNF567, ZNF568, ZNF569, ZNF57, ZNF570, ZNF571, ZNF572, ZNF573, ZNF574, ZNF575, ZNF576, ZNF577, ZNF578, ZNF579, ZNF580, ZNF581, ZNF582, ZNF583, ZNF584, ZNF585A, ZNF585B, ZNF586, ZNF587, ZNF587B, ZNF589, ZNF592, ZNF594, ZNF595, ZNF596, ZNF597, ZNF599, ZNF600, ZNF605, ZNF606, ZNF607, ZNF608, ZNF609, ZNF610, ZNF611, ZNF613, ZNF614, ZNF615, ZNF616, ZNF618, ZNF619, ZNF620, ZNF621, ZNF622, ZNF623, ZNF624, ZNF625, ZNF626, ZNF627, ZNF628, ZNF629, ZNF630, ZNF639, ZNF641, ZNF644, ZNF646, ZNF648, ZNF649, ZNF652, ZNF653, ZNF654, ZNF655, ZNF658, ZNF66, ZNF660, ZNF662, ZNF664, ZNF665, ZNF667, ZNF668, ZNF669, ZNF670, ZNF671, ZNF672, ZNF674, ZNF675, ZNF676, ZNF677, ZNF678, ZNF679, ZNF680, ZNF681, ZNF682, ZNF683, ZNF684, ZNF687, ZNF688, ZNF689, ZNF69, ZNF691, ZNF692, ZNF695, ZNF696, ZNF697, ZNF699, ZNF7, ZNF70, ZNF700, ZNF701, ZNF704, ZNF705A, ZNF705B, ZNF705D, ZNF705G, ZNF706, ZNF707, ZNF708, ZNF709, ZNF71, ZNF710, ZNF711, ZNF713, ZNF714, ZNF716, ZNF717, ZNF718, ZNF721, ZNF723, ZNF724, ZNF726, ZNF727, ZNF728, ZNF729, ZNF730, ZNF732, ZNF735, ZNF736, ZNF737, ZNF74, ZNF740, ZNF746, ZNF747, ZNF749, ZNF750, ZNF75A, ZNF75D, ZNF76, ZNF761, ZNF763, ZNF764, ZNF765, ZNF766, ZNF768, ZNF77, ZNF770, ZNF771, ZNF772, ZNF773, ZNF774, ZNF775, ZNF776, ZNF777, ZNF778, ZNF780A, ZNF780B, ZNF782, ZNF783, ZNF784, ZNF785, ZNF786, ZNF787, ZNF789, ZNF79, ZNF790, ZNF791, ZNF792, ZNF793, ZNF799, ZNF8, ZNF80, ZNF800, ZNF805, ZNF808, ZNF81, ZNF813, ZNF814, ZNF816, ZNF821, ZNF823, ZNF827, ZNF829, ZNF83, ZNF831, ZNF835, ZNF836, ZNF837, ZNF84, ZNF841, ZNF844, ZNF845, ZNF846, ZNF85, ZNF850, ZNF852, ZNF853, ZNF860, ZNF865, ZNF875, ZNF878, ZNF879, ZNF880, ZNF883, ZNF888, ZNF891, ZNF90, ZNF91, ZNF92, ZNF93, ZNF98, ZNF99, ZNFX1, ZSCAN1, ZSCAN10, ZSCAN12, ZSCAN16, ZSCAN18, ZSCAN2, ZSCAN20, ZSCAN21, ZSCAN22, ZSCAN23, ZSCAN25, ZSCAN26, ZSCAN29, ZSCAN30, ZSCAN31, ZSCAN32, ZSCAN4, ZSCAN5A, ZSCAN5B, ZSCAN5C, ZSCAN9, ZXDA, ZXDB, ZXDC
Column: pone.0291531.s004.xlsx-S2_Table-Unnamed_1

Paper: PMC11207133 (part 1 of 2)
